Paper: PMC5362530
Gene lists read by software from the paper's tables and supplementary files (Rummagene). Names were converted to human gene symbols, whatever the organism studied; row order is not kept.

Column: oncotarget-08-15878.nxml--Gene_Over-expressed
Caption: of UCS in TCGA dataset by Significance Analysis of Microarrays (SAM-seq, two-class comparison). Among **2**  Target genes enriched in each molecular subtypeSYKCRKLCCNE1CDK6NOTCH2CCND2CCND3
Genes (7): CCND2, CCND3, CCNE1, CDK6, CRKL, NOTCH2, SYK
